Paper: PMC7542117
Gene lists read by software from the paper's tables and supplementary files (Rummagene). Names were converted to human gene symbols, whatever the organism studied; row order is not kept.

Column: 12906_2020_Article_3086.nxml--Gene
Caption: were identified. Detailed information about targets of THSWD against DR was provided in Table **5**  Targets of THSWD against DRCCNA2ACEGSTM1MMEFGF2PPARAVEGFAGAPDHGLO1PPARGPTGS2HRASNOS1IGF1RAGTR1IGF1MAPK3TNFMMP9ALDH2SERPINE1SORDNME2MT-CO2DECR1AKR1A1HMOX1AKR1B1NOS3MAPK14AKR1B10PTPN1SLC12A3MBL2SDHBCTSDSMPD1HGFSELESELPMMP10MMP3RNASE3MMP2NOS2RENBPB4GALT2CNR1ADRB3RHOINSTLR4PPP3CAGSTT1GGT1KDRFLT4FLT1RAF1MTHFRNFKB1SDSRBP3CHN2AMD1SOD2EP300
Genes (7): FLT1, GAPDH, HMOX1, NOS2, NOS3, SERPINE1, VEGFA

Column: 12906_2020_Article_3086.nxml--Gene_Symbol
Genes (67): ACE, ADRB3, AGTR1, AKR1A1, AKR1B1, AKR1B10, ALDH2, AMD1, B4GALT2, CCNA2, CHN2, CNR1, CTSD, DECR1, EP300, FGF2, FLT1, FLT4, GAPDH, GGT1, GLO1, GSTM1, GSTT1, HGF, HMOX1, HRAS, IGF1, IGF1R, INS, KDR, MAPK14, MAPK3, MBL2, MME, MMP10, MMP2, MMP3, MMP9, MT-CO2, MTHFR, NFKB1, NME2, NOS1, NOS2, NOS3, PPARA, PPARG, PPP3CA, PTGS2, PTPN1, RAF1, RBP3, RENBP, RHO, RNASE3, SDHB, SDS, SELE, SELP, SERPINE1, SLC12A3, SMPD1, SOD2, SORD, TLR4, TNF, VEGFA
